Paper: PMC5595834
Gene lists read by software from the paper's tables and supplementary files (Rummagene). Names were converted to human gene symbols, whatever the organism studied; row order is not kept.

Column: 41598_2017_Article_10202.nxml--Groups
Caption: The expression of a panel of genes by cultured human epidermal keratinocytes exposed to **2**  Changes in gene expression in normal human epidermal keratinocytes treated with 0.01 µM 20(OH)L3 for 24 hcontrolKeratinocyte differentiationLORFLGTGM1KRT1KRT5KRT10KRT14ICAMAntioxidative functionsGPX1GSRGSTP1SOD2#SOD1GCLCTXNRD1TXNDetoxificationGelsolinCRF-related peptidesUCNImmune functionsIL1BIL2IL4IL5IL6CXCL8IL10IL17AIL22CCL5INFΝΑ1INFNΒ1INFNGTNFACD14BCL2BNIP3RORΑRORCGrowth factorsTGFATGFB1TGFB2EGFRVEGFASteroids relatedNR3C1CYP17A1CYP21 A2HSD3B1HSD11B1HSD11B2CYP11A1CYP11B1POMCCellular metabolismHIF1ASLC2A1HK2LDHANHEI
Genes (47): CYP11B1, NR3C1, TGFA, GCLC, IL5, IL2, HIF1A, KRT14, BCL2, TXN, CXCL8, SOD1, CYP17A1, RORC, TGFB1, HSD11B2, UCN, IL22, LDHA, IL4, GSTP1, EGFR, TGM1, FLG, TGFB2, CYP11A1, POMC, KRT5, HK2, HSD3B1, CCL5, IL10, TNF, BNIP3, TXNRD1, SOD2, GPX1, GSR, HSD11B1, IL17A, IL1B, IL6, VEGFA, KRT10, KRT1, SLC2A1, CD14
